Paper: PMC8850815
Source: Rummagene, which extracts columns of genes from supplementary tables. Genes are given as human symbols even where the study used another organism, and not in the table's order.

Column: cm9-135-004.nxml--Target_gene
Caption: miRNAs promote the progression of pancreatic cancer by regulating different targets (summarized in Table **2**)  Summary of oncogenic miRNAs in pancreatic cancerING5PTEN, p27kip1, p57kip2, and PUMAING1TP63RB1CAB39PTENTP53INP1SOCS5ShhNot mentionedSRSF6
Genes (9): RB1, CAB39, ING1, TP63, SRSF6, ING5, TP53INP1, PTEN, SOCS5
